Source: Rummagene, which extracts columns of genes from supplementary tables. Genes are given as human symbols even where the study used another organism, and not in the table's order.

Genes (7): ADRA1A, CHRM2, CHRM5, CYP2D6, DRD4, MET, NFE2L2
Column: main.nxml-Table_1-Gene

Genes (63): ARID5B, ARNT2, ATF3, BBX, BCL3, CHD1, CUX1, DBP, DLX1, DLX2, DLX6, EGR3, EGR4, EP300, ERF, ETS1, ETV3, ETV4, FOXN3, GATA2, GSX2, HEY1, HLF, HMBOX1, IKZF5, IRF5, KLF13, KLF2, KLF3, KLF7, LHX2, LMO2, MAF, MBNL2, MEF2A, NFE2L2, NR2C2, NR2E1, ONECUT2, PAX3, PLAGL1, POU2F2, POU3F2, RARG, REL, RFX2, SMAD1, SMAD2, SMAD3, SOX1, SOX11, SOX18, SOX2, SOX6, SOX9, SP3, TFAP4, UBE2K, USF2, VAX1, VEZF1, ZBTB16, ZNF281
Column: mmc2.xlsx-Sheet2-Betweenness; mmc2.xlsx-Sheet3-Betweenness

Genes (154): TCF12, TCF4, TFAP4, TFEB, TP73, VENTX, VEZF1, ZBTB25, ZBTB35, ZFP1, ZFP28, ZFP42, ZHX3, ZIC5, ZKSCAN1, ZKSCAN2, ZKSCAN7, ZNF101, ZNF114, ZNF117, ZNF12, ZNF124, ZNF132, ZNF133, ZNF165, ZNF174, ZNF180, ZNF189, ZNF195, ZNF20, ZNF211, ZNF224, ZNF227, ZNF232, ZNF233, ZNF235, ZNF251, ZNF254, ZNF256, ZNF264, ZNF284, ZNF286A, ZNF287, ZNF296, ZNF311, ZNF316, ZNF32, ZNF324, ZNF329, ZNF33A, ZNF343, ZNF345, ZNF35, ZNF354A, ZNF366, ZNF404, ZNF417, ZNF425, ZNF426, ZNF43, ZNF440, ZNF442, ZNF454, ZNF460, ZNF462, ZNF468, ZNF480, ZNF483, ZNF486, ZNF490, ZNF492, ZNF496, ZNF501, ZNF507, ZNF510, ZNF512, ZNF513, ZNF516, ZNF517, ZNF519, ZNF521, ZNF524, ZNF528, ZNF530, ZNF543, ZNF554, ZNF555, ZNF558, ZNF565, ZNF567, ZNF569, ZNF570, ZNF574, ZNF577, ZNF582, ZNF584, ZNF586, ZNF587, ZNF592, ZNF595, ZNF596, ZNF605, ZNF611, ZNF613, ZNF616, ZNF621, ZNF623, ZNF628, ZNF644, ZNF646, ZNF653, ZNF675, ZNF677, ZNF678, ZNF680, ZNF689, ZNF695, ZNF697, ZNF7, ZNF701, ZNF711, ZNF718, ZNF727, ZNF737, ZNF772, ZNF780A, ZNF782, ZNF785, ZNF789, ZNF79, ZNF790, ZNF8, ZNF805, ZNF816, ZNF821, ZNF836, ZNF837, ZNF841, ZNF843, ZNF845, ZNF846, ZNF860, ZNF875, ZNF891, ZSCAN10, ZSCAN2, ZSCAN20, ZSCAN21, ZSCAN22, ZSCAN29, ZSCAN30, ZSCAN31, ZSCAN32, ZSCAN5B
Column: mmc2.xlsx-Sheet4-Outdegree; mmc2.xlsx-Sheet5-Outdegree

Genes (26): BACH1, BACH2, DBP, EGR1, EGR2, EGR3, EGR4, FLI1, FOS, FOSB, HLF, JUN, MAZ, MEF2C, MGA, NEUROD1, NEUROD2, NFE2L1, PBX1, PURA, RFX3, RREB1, THRA, THRB, YY1, ZBTB7A
Column: mmc4.xlsx-Sheet2-ASD

Genes (12): EGR2, EGR4, FOS, HLF, MAF, MEF2A, MEF2C, MLLT10, NFE2L2, NR3C1, NR3C2, RREB1
Column: mmc4.xlsx-Sheet3-BPD

Genes (14): BACH1, FLI1, HLF, JUN, JUNB, KLF3, MAF, MGA, NFAT5, NFIL3, PEG3, POU2F1, TCF12, ZNF580
Column: mmc4.xlsx-Sheet4-SCZ

Genes (2109): A3GALT2, AACS, AASDHPPT, ABCA1, ABCA13, ABHD8, ABI2, ABL1, ABLIM3, ACAP2, ACO1, ACTG1, ACTN2, ACTR2, ACVR1, ACVR1C, ADAM10, ADAM11, ADAMTS18, ADAMTS3, ADAMTS5, ADARB1, ADAT3, ADCY1, ADCY2, ADCY7, ADCYAP1, ADD2, ADD3, ADGRA1, ADGRA2, ADGRB2, ADGRB3, ADGRG1, ADGRL2, ADGRL3, ADNP2, ADRA1A, AFF1, AFF3, AFF4, AFTPH, AGBL4, AGFG1, AGO3, AGPAT1, AGRN, AHCTF1, AHR, AHRR, AK5, AKAP13, AKAP19, AKT3, ALDOC, ALK, ALS2, AMD1, AMMECR1, AMOTL1, ANK1, ANKFN1, ANKH, ANKRD28, ANKRD30B, ANKRD30BL, ANKRD34C, ANKRD45, ANKRD46, ANKRD50, ANKRD6, ANKS1A, ANO10, ANO2, ANO5, ANOS1, ANXA11, ANXA4, AP1S1, AP1S3, AP3S1, APBA1, APBB2, APC, APC2, APLNR, APLP2, APP, AR, ARAP2, ARHGAP12, ARHGAP20, ARHGAP21, ARHGAP22, ARHGAP24, ARHGAP26, ARHGAP29, ARHGAP42, ARHGAP44, ARHGAP5, ARHGAP6, ARHGDIB, ARHGEF10, ARHGEF28, ARHGEF4, ARHGEF6, ARID3A, ARID5B, ARL4C, ARL6, ARL6IP1, ARNT, ARNT2, ARPP21, ARSG, ARSJ, ASAP2, ASB9, ASCC1, ASH2L, ASIC4, ASPA, ASPSCR1, ASTN2, ASXL2, ATCAY, ATF1, ATF2, ATF5, ATF6, ATF6B, ATF7IP2, ATG10, ATG16L1, ATP11C, ATP1B1, ATP1B2, ATP2B4, ATP2C1, ATP6AP1, ATP6V0C, ATP6V1A, ATP8A1, ATP8B1, ATRNL1, ATXN1, B3GALT1, B3GALT5, B3GLCT, B4GALNT4, B4GALT2, B4GALT5, B4GALT6, BAALC, BACH1, BACH2, BAIAP3, BASP1, BBLN, BBX, BCAR3, BCL11B, BCLAF1, BDNF, BDP1, BEND4, BEND6, BEX2, BICDL1, BLOC1S6, BMAL1, BMAL2, BMP6, BMPER, BMPR1A, BMPR1B, BPTF, BRF1, BRI3BP, BRINP2, BRINP3, BRIP1, BSG, BTBD7, BTBD9, C11orf87, C12orf75, C16orf95, C1GALT1, C1RL, C1orf21, C2orf80, C3orf22, C3orf70, C3orf80, CA10, CA11, CA2, CA3, CABLES1, CACHD1, CACNA1D, CACNA1I, CACNA2D1, CACNA2D2, CACNB2, CACNB4, CACNG4, CACNG8, CACYBP, CADM1, CADM2, CADM3, CADPS2, CALB1, CALB2, CALD1, CALM1, CALN1, CALY, CAMK1D, CAMK2D, CAMK2N2, CAMKV, CAMTA1, CARF, CARNMT1, CASD1, CASR, CAST, CBFA2T2, CBFB, CBLB, CBLN1, CBLN2, CCDC102B, CCDC150, CCDC178, CCDC183, CCDC85A, CCNG2, CCNI, CCNT2, CCNYL1, CCSER1, CD36, CD47, CD59, CD9, CDC14B, CDH11, CDH18, CDH2, CDH20, CDH4, CDH6, CDH7, CDH8, CDHR1, CDHR3, CDK14, CDK17, CDK5R1, CDK5R2, CDK6, CDKN2D, CDON, CDS1, CDYL2, CEBPB, CEBPG, CECR2, CELF3, CELF5, CELF6, CEP112, CEP85L, CERS5, CFAP20DC, CFAP46, CFL1, CGGBP1, CHGB, CHL1, CHN1, CHODL, CHPF, CHRDL1, CHRM2, CHRNB2, CHST1, CHST8, CHSY3, CHURC1, CITED1, CLIP1, CLIP2, CLIP4, CLOCK, CLSTN2, CLSTN3, CLVS2, CMIP, CMTM4, CNDP2, CNOT4, CNOT6, CNR1, CNTLN, CNTN1, CNTN4, CNTN5, CNTNAP3, CNTNAP5, COBLL1, COCH, COL11A1, COL12A1, COL15A1, COL19A1, COL24A1, COL8A1, COLGALT2, CPEB1, CPEB2, CPEB4, CPNE6, CPNE7, CPSF6, CRACDL, CRACR2A, CREB1, CREBZF, CREM, CRIM1, CRISPLD1, CRMP1, CRYGD, CRYM, CSGALNACT1, CSMD1, CSMD2, CSMD3, CSRNP3, CSRP1, CTBP2, CTNNAL1, CTNND2, CTTNBP2, CTXN1, CUEDC1, CUX1, CXXC4, CXXC5, CYFIP2, CYP2C19, CYRIB, CYTH3, DAAM2, DAB1, DACH1, DACH2, DACT3, DAPK1, DBNDD2, DCAF5, DCBLD2, DCC, DCLK1, DCLK2, DCTN1, DCUN1D1, DCX, DDHD2, DDR2, DDX50, DENND1B, DGCR8, DGKD, DGKH, DGKI, DGKZ, DIAPH1, DIAPH2, DIDO1, DIRAS1, DIS3, DKK2, DLG1, DLG2, DLG3, DLGAP1, DLGAP2, DLGAP3, DLGAP4, DMRT2, DMXL2, DNAAF9, DNAH14, DNAJB6, DNAJC1, DNAJC21, DNAJC6, DNAL4, DNM1, DNM3, DOC2A, DOCK10, DOK6, DPF1, DPF3, DPP10, DPP6, DPY19L1, DPY19L2, DPYD, DPYSL3, DPYSL5, DRC10, DRC8, DSC2, DSE, DSEL, DST, DTNA, DTWD2, DTX3, DTX4, DUSP22, DUSP8, DUXA, DYNLL2, DYNLT3, E2F1, E2F3, E2F4, E2F5, E4F1, ECE1, ECE2, EDIL3, EEIG2, EFCAB5, EFCAB6, EFNA5, EFNB2, EFNB3, EGFR, EGLN3, EHBP1, EIF1, EIF4G3, EIF5A, ELAVL2, ELAVL4, ELF2, ELK1, ELK3, ELK4, ELMOD1, ELN, ELOVL2, ELOVL4, ELOVL6, ELOVL7, EML1, EMX1, ENAH, ENC1, ENO2, ENO4, ENOX1, ENOX2, ENPP1, ENPP4, ENTREP1, ENTREP2, EPB41L2, EPB41L3, EPB41L4B, EPHA3, EPHA4, EPHA5, EPHA6, EPHB2, EPHB6, EPHX4, EPN2, EPS15, EPS8, ERBB4, ERBIN, ERC2, ERF, ERG, ESPN, ESR2, ESRP1, ESRRA, ESRRG, ESYT2, ETNK1, ETS1, ETV1, ETV3, ETV4, ETV6, EWSR1, EXO5, EXTL3, EYA4, EZH2, FABP5, FABP7, FAM107B, FAM110B, FAM117B, FAM131B, FAM135A, FAM135B, FAM13A, FAM13C, FAM153A, FAM163A, FAM168A, FAM169A, FAM171A1, FAM171B, FAM53B, FAM78B, FAM81A, FAM8A1, FANCC, FAR2, FARP1, FARP2, FAT1, FAT4, FAXC, FBLN7, FBXL2, FBXL7, FBXO21, FBXO32, FBXO34, FBXW7, FCHO2, FER, FEZ1, FEZF2, FGF12, FGF14, FGF5, FGF7, FGF9, FHIP1A, FHL1, FHL2, FIGN, FIP1L1, FIZ1, FKBP5, FLRT2, FMNL2, FMNL3, FN1, FNBP1, FNBP1L, FNDC1, FNDC3B, FOLH1, FOXH1, FOXJ2, FOXJ3, FOXK1, FOXK2, FOXN2, FOXN3, FOXO1, FOXO3, FOXR1, FRAS1, FRMD4A, FRMD5, FRMD6, FRMPD2, FRMPD3, FRY, FRYL, FSD1, FSD1L, FSTL4, FSTL5, FTCDNL1, FUT8, FUT9, FXYD6, FYN, FZD3, G3BP2, GABARAPL1, GABPA, GABPB1, GABRA1, GABRA2, GABRA4, GABRA5, GABRB1, GABRG2, GABRG3, GAD1, GADD45B, GALM, GALNT13, GALNT14, GALNT7, GALNTL6, GAP43, GAREM1, GAS2, GAS7, GATAD1, GATAD2A, GBE1, GCFC2, GDPD1, GFI1B, GFOD1, GFRA1, GGT7, GIT2, GJA3, GJA5, GJB2, GLCE, GLI3, GLIS1, GLIS3, GLRA2, GLRA3, GLRB, GMDS, GMEB1, GNAO1, GNAQ, GNB4, GNG12, GNG3, GOLGA8A, GOLGA8N, GOLM1, GOT1, GPBP1L1, GPC6, GPCPD1, GPHN, GPR137B, GPR155, GPR158, GPR161, GPR162, GPR173, GPR176, GPR22, GPR63, GPRASP1, GRAMD4, GRB10, GREB1L, GRHL2, GRIA4, GRID1, GRID2, GRIK2, GRIK4, GRIK5, GRIN3A, GRINA, GRM1, GRM3, GRM4, GRM5, GRM8, GSAP, GSK3A, GSN, GSTCD, GSX2, GTF2A1, GTF2A2, GTF2I, GTF3A, GTF3C5, GTPBP1, GUCY1A2, GULP1, GXYLT2, HACD1, HAP1, HAPLN1, HAS2, HBP1, HCFC2, HCN1, HDAC2, HDAC9, HDC, HDX, HECW1, HECW2, HERC3, HERC4, HESX1, HEY1, HEY2, HFM1, HGSNAT, HIC1, HIF1A, HINFP, HIVEP1, HIVEP3, HK2, HKDC1, HLCS, HLF, HMBOX1, HMG20A, HNRNPA0, HNRNPA1, HNRNPC, HNRNPH3, HNRNPLL, HOMER1, HOMEZ, HOPX, HP1BP3, HPCA, HPSE2, HRH2, HS6ST3, HSF1, HSF2, HTR1E, HTR2C, HTR4, HYCC1, ICA1, ICA1L, ID4, IER5, IGF1R, IGF2BP2, IGF2BP3, IGFBP5, IGSF11, IGSF21, IGSF8, IKBIP, IKZF2, IKZF4, IL16, IL1RAP, IL1RAPL1, IL1RAPL2, IL6ST, ILDR2, INA, ING3, ING4, INPP1, INPP4A, INPP4B, INPPL1, INTS6, IPO7, IQSEC3, IRAG1, IRAG2, IRF2, IRS1, IRS2, IRX3, ISG20, ITGA3, ITGA8, ITGAV, ITGB8, ITM2B, ITM2C, ITPR1, ITSN2, IVNS1ABP, JADE3, JAK2, JAKMIP3, JAM3, JARID2, JAZF1, JDP2, JMJD1C, JPH1, JPH3, JUND, KALRN, KANK1, KANSL1L, KAT2B, KAT6B, KAT7, KATNAL1, KCNA4, KCNAB2, KCNB2, KCNC2, KCND2, KCNF1, KCNH1, KCNH3, KCNH7, KCNIP1, KCNIP4, KCNJ2, KCNJ3, KCNJ4, KCNJ6, KCNK12, KCNK2, KCNMA1, KCNMB4, KCNN1, KCNN2, KCNN3, KCNQ5, KCNS3, KCNT2, KCNV1, KCTD1, KCTD8, KDM2A, KDM4C, KDM7A, KHDRBS2, KHDRBS3, KIAA0319, KIAA0513, KIAA1217, KIAA1549, KIAA1549L, KIAA1958, KIF13B, KIF17, KIF1B, KIF26B, KIRREL3, KITLG, KL, KLF10, KLF11, KLF12, KLF13, KLF3, KLF6, KLF8, KLHL1, KLHL13, KLHL14, KLHL2, KLHL29, KLHL3, KLHL32, KLHL4, KLHL8, KPNA1, KRAS, KSR2, L1CAM, L3MBTL3, L3MBTL4, LAMB1, LAMC1, LANCL1, LANCL2, LARP1B, LCOR, LCORL, LDAH, LDB3, LDHA, LDLRAD4, LEPR, LHFPL2, LIFR, LIN7A, LINGO2, LITAF, LMNA, LMNB1, LMO3, LMO4, LMO7, LNX1, LONRF1, LPIN2, LRFN5, LRP12, LRP1B, LRP8, LRRC1, LRRC32, LRRC3B, LRRC4, LRRC4B, LRRC69, LRRC8B, LRRC8C, LRRC8D, LRRC9, LRRFIP1, LRRFIP2, LRRK1, LRRK2, LRRN1, LRRTM3, LSAMP, LSM6, LUC7L2, LUZP1, LUZP2, LY6D, LY6H, LY96, LYNX1, LYPD6, LZTS1, MACIR, MAFG, MAGEE1, MAGEH1, MAGI1, MAGI2, MAGI3, MAK, MAML3, MAMLD1, MAN1A1, MAN1A2, MAP1B, MAP2, MAP2K1, MAP2K4, MAP2K5, MAP3K1, MAP4K4, MAP7, MAPK1, MAPK4, MAPK8, MAPKBP1, MAPRE2, MAPT, MARCHF1, MARCHF11, MARCHF3, MARCHF4, MARCKSL1, MARK1, MAST1, MAST4, MATCAP2, MATN2, MAX, MAZ, MBD1, MBD2, MBNL1, MBNL2, MBNL3, MCHR2, MCM3AP, MCOLN3, MDGA2, MDM2, ME1, MEF2A, MEF2D, MEGF11, MEIS1, MEST, METTL21A, MEX3C, MFAP3L, MFHAS1, MGA, MGAT4A, MICAL3, MIOS, MIPOL1, MIS18A, MITF, MKRN3, MLLT10, MLLT3, MLXIP, MLXIPL, MMD, MME, MMP16, MMP24, MN1, MNT, MOB3B, MORN1, MOV10, MPDZ, MPP2, MPPED1, MPPED2, MSANTD3, MSI1, MSI2, MT1E, MTA3, MTF1, MTF2, MTHFD1, MTM1, MTURN, MTUS1, MXD1, MXI1, MYB, MYEF2, MYH10, MYL12B, MYNN, MYO16, MYO1B, MYO1D, MYO3A, MYO5B, MYO6, MYO9A, MYRF, MYRIP, MZF1, NAALAD2, NABP1, NACC2, NALCN, NALF1, NAP1L1, NAP1L3, NAPEPLD, NAV2, NCALD, NCAM2, NCDN, NCEH1, NCK2, NCOA2, NCOA3, NCOA7, NCOR1, NCOR2, NDFIP2, NDRG4, NDST3, NECAB1, NECTIN3, NEDD4, NEDD4L, NEFM, NEK10, NEK11, NEK7, NETO1, NETO2, NEURL1, NFAT5, NFATC1, NFE2L2, NFE2L3, NFIA, NFIL3, NFKB1, NFX1, NFYB, NFYC, NGEF, NHS, NHSL3, NIM1K, NIN, NIPAL2, NLGN1, NLGN4Y, NLK, NMT2, NOAZFP, NOL4, NOS1AP, NOTCH2, NOVA1, NOX5, NPAS1, NPAS2, NPAS3, NPM2, NPNT, NPTN, NPTX2, NPY1R, NR1D1, NR1D2, NR1H2, NR2C2, NR2F2, NR2F6, NR3C1, NR6A1, NRCAM, NRF1, NRG1, NRG3, NRGN, NRIP1, NRN1, NRP1, NRSN2, NSF, NSUN7, NTM, NTN4, NTRK3, NUCB1, NUDT10, NUFIP2, NUP62CL, NWD2, NXPH2, NYAP2, OAF, OLFM1, OLFM3, ONECUT1, ONECUT2, OPCML, OPN3, OPRK1, OPRM1, ORC4, OSBP2, OSBPL10, OSBPL3, OSBPL6, OSBPL8, OSTN, OTUD4, OVOL2, OVOL3, P4HA1, P4HA2, P4HB, PACRG, PACSIN1, PAG1, PAIP2B, PAK3, PALLD, PALMD, PAM, PAMR1, PARD3, PARM1, PARP1, PARP4, PARP8, PATJ, PAWR, PAX8, PBX1, PBX2, PBX3, PCDH1, PCDH10, PCDH11Y, PCDH17, PCDH7, PCDH8, PCDH9, PCDHA10, PCED1B, PCGF5, PCLO, PCMT1, PCMTD1, PCNA, PCNX4, PCSK2, PCSK5, PCSK6, PDE10A, PDE1A, PDE1C, PDE4A, PDE4B, PDE4D, PDE4DIP, PDE8B, PDGFC, PDIA6, PDLIM3, PDLIM5, PDS5A, PDS5B, PDZD2, PDZRN3, PEA15, PEAK1, PEG10, PEG3, PELI1, PELI2, PEX5L, PGAP1, PGBD5, PHACTR1, PHACTR2, PHACTR3, PHF21B, PHF24, PHLPP1, PHLPP2, PHTF1, PHYHIP, PIANP, PIK3C2A, PIK3C3, PIK3CA, PIK3R1, PIK3R3, PIP5K1B, PKD2L1, PKIA, PKIB, PKM, PKNOX1, PKNOX2, PKP4, PLAG1, PLAGL1, PLCB4, PLCH2, PLCL1, PLCL2, PLD5, PLEKHA1, PLEKHA2, PLEKHA5, PLEKHA6, PLEKHA7, PLEKHG1, PLEKHG4B, PLEKHH2, PLPP1, PLPPR1, PLPPR3, PLPPR5, PLS3, PLXNA2, PLXNA4, PNPLA7, PODXL2, POF1B, POLI, POLR2J3, POLR3G, POPDC1, POPDC3, POU2F1, POU6F1, POU6F2, PPA1, PPAN, PPARA, PPARD, PPARG, PPARGC1B, PPFIA2, PPM1A, PPM1B, PPM1E, PPM1H, PPM1L, PPP1CB, PPP1R16B, PPP1R9A, PPP2R5A, PPP3CB, PRDM10, PRDM15, PRDM16, PRDM2, PRDM5, PREX1, PREX2, PRH1, PRICKLE1, PRKAA2, PRKACB, PRKAG2, PRKAR1A, PRKAR2B, PRKCA, PRKCG, PRKCQ, PRKCZ, PRKG1, PRMT8, PRNP, PROX1, PRR16, PRR5L, PRR7, PRRG1, PRRX1, PTCH1, PTGER4, PTH2R, PTK2B, PTMS, PTP4A2, PTPDC1, PTPN13, PTPN14, PTPRD, PTPRF, PTPRG, PTPRK, PTPRM, PTPRN, PTPRN2, PTPRO, PTPRR, PTPRS, PUDP, PUM3, PURG, PUS7, PXYLP1, QKI, QRFPR, QTMAN, R3HDM1, RAB11A, RAB11FIP4, RAB14, RAB15, RAB23, RAB27A, RAB27B, RAB2A, RAB32, RAB3B, RAB3C, RAB3IP, RAB7A, RAB8B, RABGAP1L, RAD51B, RAI2, RALGAPA2, RALGDS, RALGPS2, RALYL, RANBP9, RAP1B, RAP1GAP, RAP1GDS1, RAP2A, RAPGEF4, RAPGEF5, RAPGEFL1, RAPH1, RARA, RARB, RARG, RASA1, RASA2, RASA4B, RASAL2, RASGEF1B, RASGRF1, RASGRF2, RASGRP1, RASSF3, RASSF8, RAVER2, RBAK, RBBP5, RBBP9, RBFOX1, RBFOX2, RBFOX3, RBM17, RBM3, RBM46, RBMS1, RBPJ, RCAN1, RCAN2, RCBTB2, RCC2, REL, RELB, REST, REV3L, RFC2, RFX1, RFX2, RFX8, RGMB, RGS12, RGS17, RGS20, RGS4, RGS6, RGS7, RHBDD1, RHBDL3, RHOBTB1, RHOBTB3, RHPN1, RHPN2, RIMKLB, RIMS4, RMDN2, RND1, RND3, RNF138, RNF144A, RNF152, RNF182, RNF187, RNF19A, RNF2, RNF220, RNF24, RNF43, ROBO1, ROBO2, ROCK2, RPL6, RPRML, RPS11, RPS6KA5, RPS6KA6, RRAS2, RREB1, RSPH3, RSPO2, RSPO3, RTKN, RTN1, RTN3, RTN4, RTN4R, RTN4RL1, RUFY3, RUNDC3A, RUNDC3B, RUNX2, RXRA, RXRB, RYR2, SALL1, SALL3, SAMD3, SAMD4A, SAMTOR, SANBR, SASH1, SBK1, SCAI, SCAMP1, SCAMP5, SCD5, SCMH1, SCML2, SCN3B, SCN9A, SCRN1, SCUBE1, SDK1, SEMA3C, SEMA4A, SEMA5A, SEMA6A, SEMA6D, SERGEF, SERPINE2, SERPINI1, SERTAD2, SESN3, SESTD1, SETD7, SFMBT2, SFPQ, SFRP1, SGCD, SGCE, SGCZ, SGIP1, SGK3, SGMS1, SGPP2, SH2D3C, SH3GL3, SH3KBP1, SH3RF1, SHC3, SHISA6, SHROOM3, SHROOM4, SHTN1, SIK2, SIRPA, SIX1, SLC12A2, SLC16A1, SLC16A2, SLC16A7, SLC17A7, SLC20A2, SLC22A17, SLC23A2, SLC26A4, SLC29A2, SLC2A13, SLC35F3, SLC35F4, SLC36A1, SLC38A1, SLC39A10, SLC39A13, SLC39A3, SLC44A5, SLC4A10, SLC4A3, SLC4A4, SLC4A7, SLC4A8, SLC60A1, SLC6A11, SLC6A15, SLC6A8, SLC7A14, SLC7A2, SLC8A2, SLC8A3, SLC9B1, SLF1, SLIT2, SLIT3, SLITRK4, SLITRK5, SMAD1, SMAD2, SMAD3, SMAD4, SMAD5, SMAD7, SMAD9, SMAP2, SMARCA1, SMARCA5, SMARCC1, SMG7, SMIM1, SMIM10L2B, SMIM43, SMIM45, SMOC2, SMPD3, SMURF1, SNAI1, SNAP25, SNAP91, SNCA, SNCAIP, SNED1, SNRPN, SNTG1, SNX24, SNX9, SOBP, SOCS4, SORBS2, SORBS3, SORCS3, SOWAHA, SOX11, SOX12, SOX13, SOX2, SOX21, SOX7, SP1, SP3, SP4, SP7, SP8, SPATS2, SPATS2L, SPDL1, SPIB, SPIN1, SPOCK3, SPON2, SPOPL, SPRED1, SPRED2, SPRY1, SPRY2, SPTSSB, SRBD1, SRGAP1, SRY, SSBP2, SSH2, SSX2IP, ST3GAL6, ST6GAL2, ST7, ST8SIA3, ST8SIA5, ST8SIA6, STAC, STARD13, STARD3NL, STARD4, STAT3, STAT5B, STAU2, STEAP2, STK17B, STK38L, STK40, STMN1, STMN2, STMN3, STMN4, STOX2, STRBP, STS, STT3B, STUB1, STXBP5, STXBP5L, STXBP6, SUB1, SULT4A1, SUMO3, SUN2, SUPT3H, SUSD4, SV2A, SV2B, SV2C, SVIL, SYBU, SYCP2, SYNGR3, SYNJ2, SYNPR, SYT13, SYT14, SYT6, SYTL4, TAB2, TAC3, TACC2, TAF1A, TAF6, TAF9, TANC1, TASL, TASP1, TBC1D30, TBC1D4, TBC1D5, TBL1X, TBPL1, TCEAL7, TCF12, TCF24, TCFL5, TDRD5, TEAD1, TEF, TENM2, TERF2, TET1, TEX29, TEX30, TFAP4, TFDP1, TFDP2, TGFB2, TGFBR1, TGFBR3, TGM3, TGOLN2, THOC2, THRB, THSD7A, THSD7B, TIA1, TIAM2, TIGD1, TIGD4, TIPARP, TIPE3, TJP1, TLE1, TLK1, TLL1, TMC7, TMEFF2, TMEM117, TMEM130, TMEM132E, TMEM14A, TMEM150C, TMEM164, TMEM170B, TMEM178A, TMEM178B, TMEM196, TMEM200A, TMEM266, TMEM267, TMEM33, TMEM47, TMEM59L, TMEM63C, TMEM67, TMIGD3, TMOD1, TMOD3, TMSB4X, TMTC1, TMTC2, TMTC4, TNFAIP8, TNFRSF19, TNFRSF21, TNIK, TNIP3, TNPO1, TOB2, TOX, TOX3, TP53, TPBG, TPCN1, TPD52, TPK1, TPPP, TPST2, TPTE2, TRAF3, TRAF5, TRERF1, TRHDE, TRIB2, TRIM13, TRIM28, TRIM9, TRPC4, TRPC5, TRPS1, TSC22D1, TSC22D2, TSPAN15, TTBK2, TTC39C, TUB, TUBB2B, TWIST1, UAP1, UBE2E1, UBE2E2, UBE2E3, UBE2K, UBE2W, UBL5, UBP1, UBQLN2, UBTF, UBXN6, UGP2, UIMC1, UNC5B, UNC5D, UNC79, UNC80, UPP2, USP11, USP25, USP43, USP45, USP53, USP6NL, UST, VAPA, VAX1, VCAN, VCL, VDR, VEGFC, VGLL3, VGLL4, VIPR2, VIT, VPS9D1, VRK2, VSIG8, VSNL1, VSTM2L, VWC2, WASF3, WDR17, WDR47, WDR83, WLS, WNT10B, WRNIP1, WSB1, WSB2, WSCD1, WSCD2, WWOX, XKR4, XKR6, XPO1, XPR1, XRCC1, XYLT1, YAF2, YWHAB, YWHAZ, YY2, ZBBX, ZBED5, ZBED6, ZBTB1, ZBTB16, ZBTB18, ZBTB2, ZBTB22, ZBTB25, ZBTB33, ZBTB35, ZBTB37, ZBTB40, ZBTB41, ZBTB43, ZBTB44, ZBTB45, ZBTB47, ZBTB5, ZBTB7C, ZBTB8A, ZBTB8B, ZC4H2, ZCCHC14, ZDHHC11, ZDHHC14, ZDHHC2, ZDHHC22, ZDHHC23, ZDHHC5, ZEB1, ZEB2, ZFAND3, ZFAT, ZFHX2, ZFP1, ZFP2, ZFP30, ZFP37, ZFP62, ZFP64, ZFP69B, ZFP90, ZFPM2, ZFX, ZFY, ZFYVE9, ZHX1, ZIK1, ZIM2, ZKSCAN4, ZKSCAN7, ZMAT3, ZMAT4, ZNF100, ZNF101, ZNF112, ZNF121, ZNF132, ZNF133, ZNF135, ZNF138, ZNF143, ZNF148, ZNF155, ZNF160, ZNF175, ZNF18, ZNF180, ZNF181, ZNF184, ZNF197, ZNF200, ZNF202, ZNF207, ZNF214, ZNF215, ZNF224, ZNF226, ZNF227, ZNF235, ZNF236, ZNF239, ZNF24, ZNF248, ZNF253, ZNF256, ZNF260, ZNF273, ZNF275, ZNF28, ZNF280B, ZNF280D, ZNF281, ZNF283, ZNF284, ZNF3, ZNF30, ZNF304, ZNF311, ZNF316, ZNF317, ZNF32, ZNF322, ZNF324, ZNF326, ZNF331, ZNF333, ZNF334, ZNF337, ZNF33A, ZNF343, ZNF345, ZNF350, ZNF354A, ZNF354C, ZNF358, ZNF362, ZNF367, ZNF37A, ZNF384, ZNF385A, ZNF385B, ZNF397, ZNF398, ZNF407, ZNF417, ZNF418, ZNF420, ZNF423, ZNF426, ZNF429, ZNF43, ZNF432, ZNF433, ZNF438, ZNF44, ZNF440, ZNF441, ZNF445, ZNF45, ZNF451, ZNF454, ZNF467, ZNF48, ZNF484, ZNF487, ZNF493, ZNF506, ZNF507, ZNF510, ZNF516, ZNF517, ZNF518A, ZNF519, ZNF521, ZNF528, ZNF532, ZNF536, ZNF546, ZNF551, ZNF552, ZNF554, ZNF555, ZNF557, ZNF562, ZNF565, ZNF566, ZNF567, ZNF573, ZNF585A, ZNF587, ZNF589, ZNF592, ZNF594, ZNF595, ZNF596, ZNF607, ZNF610, ZNF615, ZNF616, ZNF619, ZNF623, ZNF624, ZNF625, ZNF626, ZNF630, ZNF639, ZNF641, ZNF644, ZNF652, ZNF654, ZNF664, ZNF670, ZNF675, ZNF677, ZNF678, ZNF680, ZNF681, ZNF682, ZNF689, ZNF69, ZNF691, ZNF692, ZNF696, ZNF697, ZNF701, ZNF704, ZNF706, ZNF708, ZNF71, ZNF711, ZNF717, ZNF721, ZNF727, ZNF730, ZNF736, ZNF737, ZNF74, ZNF75A, ZNF75D, ZNF763, ZNF766, ZNF774, ZNF780B, ZNF782, ZNF785, ZNF787, ZNF789, ZNF790, ZNF8, ZNF800, ZNF804A, ZNF804B, ZNF821, ZNF823, ZNF827, ZNF831, ZNF835, ZNF84, ZNF841, ZNF846, ZNF85, ZNF883, ZNF891, ZNF93, ZNF99, ZNRF1, ZNRF2, ZRANB3, ZSCAN16, ZSCAN18, ZSCAN25, ZSCAN5A, ZXDC
Column: mmc7.xlsx-Top_Decile_ASD-Gene

Paper: PMC12648111 (part 1 of 3)
